Gene lists read by software from the paper's tables and supplementary files (Rummagene). Names were converted to human gene symbols, whatever the organism studied; row order is not kept.

Genes (28): FUS, TAF15, RUNX3, SS18L1, TARDBP, RBM7, SFPQ, RBM3, FIGN, EWSR1, CIRBP, RBM4B, CELF6, PCED1A, UBAP2L, MEX3C, TSLIG3A, RBM14, DAZAP1, CPSF6, ASXL1, RBMX, CPSF7, NUDT21, ZNF335, RBM12, DLX3, PSPC1
Column: elife-69162.nxml--Name
Caption: interaction was identified with 22 proteins among 40 paraspeckle components listed in previous reports (**Table 1**)  The p54 interactome includes 22 among 40 proteins described as paraspeckle components.The paraspeckle components listed in the reports by Naganuma et al., 2012 and by Yamamoto et al., 2021 is presented here with their ITAF function and their presence in the p54nrb interactome. Their belonging to class I, II, or III of the paraspeckle proteins is indicated. Class I proteins are essential for paraspeckle formationMDS/BOPSSRSF10NONOPSFTARDBP

Paper: PMC9799981
